Gene lists read by software from the paper's tables and supplementary files (Rummagene). Names were converted to human gene symbols, whatever the organism studied; row order is not kept.

Genes (37): BYSL, CAVIN2, CCL22, CCT5, CXCL9, E2F5, ELOVL7, F13A1, FOS, FOSB, H2AC8, IDO1, IL2, INSM1, LIF, LTF, LYPD3, NME1, NR4A2, PARS2, PDCD4, PPBP, PPP1R14B, PRG2, PSAT1, RAP1GAP2, SAC3D1, SIK1, SPARC, TSLP, TUBB1, UBE2M, UBE2T, WDR46, YPEL5, ZBED2, ZNF331
Column: peerj-13-19891-s005.docx-2-Gene_Name

Genes (39): AGBL3, APOL1, BIK, CRIP2, CXCL13, DDX60, DPEP2, FCER1A, FOLR2, GADD45G, GZMB, GZMH, HBB, HERC5, HERC6, HLA-DQA1, IFI27, IFI44, IFI44L, IFI6, IFIT1, IFIT3, ISG15, LAG3, LAMP3, MCM10, MIA, MX1, PDGFRL, PDZRN3, PIR, PLSCR1, RGS1, RRM2, RSAD2, SPATS2L, SYT17, USP18, ZNF135
Column: peerj-13-19891-s005.docx-3-Name

Genes (6): APOL1, CXCL13, DPEP2, FCER1A, GZMB, RGS1
Column: peerj-13-19891-s005.docx-4-Genes

Paper: PMC12424612
